Gene lists read by software from the paper's tables and supplementary files (Rummagene). Names were converted to human gene symbols, whatever the organism studied; row order is not kept.

Genes (5): ATXN2, CHRNB1, DCTN1, FYN, KCNIP3
Column: jmir_v26i1e46777.nxml-Table_3-Gene_symbol

Paper: PMC11066745
